Paper: PMC8765754 (part 2 of 2)
Source: Rummagene, which extracts columns of genes from supplementary tables. Genes are given as human symbols even where the study used another organism, and not in the table's order.

Column: elife-72867-supp1.xlsx-Raw_data-Gene_Symbol
Genes (2195): DNAJC30, TUBB2B, PCBP1, ZCCHC7, TTF1, KIF2A, CETN2, RUVBL1, KIAA2013, RRP1B, LMNB1, MT-ATP6, SCAF11, MRPS9, NUP93, EEF2, SCO2, PHGDH, QSOX2, CYB5R1, NR5A1, RBM47, LRP1, HNRNPA3, RPL27A, EIF3H, CLPB, LYAR, PRPF31, MTX2, ACTC1, YES1, THNSL1, EXOSC9, SLC25A15, RAB5C, GADD45GIP1, GPI, SLITRK1, NUP35, RBM4B, SLC25A13, KRT7, COX20, ARL6IP4, MDC1, SDHB, PLP2, PTPN1, MRPL22, NOP9, PEX14, ACBD5, CAPZB, DDB1, SCYL2, STOML2, NSUN5, RPL3, KPNB1, SCAMP3, BANF1, ACTN1, USP42, MORF4L2, NFASC, ATP1A2, STOML3, C1R, NPM1, RPS12, MCM4, DYNC1H1, CNDP2, RBM10, ATP5PB, YWHAG, YWHAH, PODXL, LIMD1, MMGT1, PCED1B, CNOT2, AIFM1, MRPL49, DHX15, SLC4A2, FUBP3, KRT9, FUBP1, SLC29A1, SAR1B, CETN1, ZC3H11A, ZYX, ABCC4, FLII, SURF4, EIF2S1, PES1, AKR1C3, ERLIN2, CLPX, RPS2, ZMYND11, SHMT2, TXN, EXOSC1, PROCR, LAMA5, KRT77, SRRM2, NOP14, G6PD, GOSR1, SRRT, SMARCB1, WDR3, RBBP7, CHTOP, RAB40A, KIF23, ZC3H14, C18orf63, ARFRP1, TAF15, NPTN, AP2B1, MTX3, GZF1, B4GALT4, ESYT1, PHB1, ORMDL2, SUPT16H, CHD4, GLIPR2, GDAP1, PSMD1, DCAF13, RPS9, DDX49, MRPL18, SLC25A6, ESF1, FASN, RPS27, LMNB2, KRT6A, EIF3A, NDUFV3, SEMG1, GOT1, DHX33, CDC5L, PDHA1, NCBP2, ADD1, ALDOA, PRPF38B, RRP8, BLVRB, SENP7, TMEM201, CNTNAP3, SRSF11, SEPTIN11, TMOD3, UBAP2L, PQBP1, WASF2, TMEM179B, IRF7, PHF3, EBNA1BP2, RAB11A, GOPC, KRT2, DNAJA3, SLC31A1, POLR2J, SETD2, HSP90AA1, POLR2H, HCCS, SMC4, TUFM, PUF60, IPO5, SLC7A11, HADHB, LZTS1, SNAP23, CAMTA2, ARF4, KIF20A, PKP2, HNRNPUL2, ANKRD23, RPL7, SF3A2, DPY19L1, H2AC21, GARIN5B, TRAP1, DCLRE1C, SUMO1, TFRC, NDUFV1, TLN1, ATP5F1C, ITPRID1, HMGN1, GNG12, MT1G, MRPS28, VCP, AURKB, CAMK2A, RAB7A, TNPO1, YWHAB, PABPC4, SEMA5A, THOC5, RAB15, LUC7L3, LIG3, ZCCHC8, OPCML, GHITM, SF3B1, SF3B5, HBB, GULP1, CYB5A, SLC35E1, RAD21, CSRP1, ATP6V1E1, RPL38, KRT16, CNOT12, ACD, MRPS18B, SUN2, KDELR2, LUC7L2, MARK4, SLC7A5, PAPLN, FBXO11, MRPS11, LMNA, MTPAP, KHDRBS1, HP1BP3, CYCS, NONO, COPB2, VIM, SRSF4, NDUFA8, HRAS, RAI1, SEPTIN8, RETSAT, DNAJA2, HELLS, ATP6V1D, U2SURP, RBBP6, TGIF2LY, ECSIT, SOD1, EXOSC8, PKM, VMP1, NSF, TECR, YME1L1, TCF20, STX1A, TOP2B, GPM6A, MRPL1, PTBP2, TMED9, RAB6A, CSDE1, PYCR1, POLRMT, MRPL30, CEBPG, MOV10, PGK1, ACTG1, CLMN, STAU1, RPA1, SUGP2, CXADR, CCDC51, ADNP, PCBP3, SCRN1, RHOG, IGF2BP1, NHP2, GOLIM4, ZFY, CD44, NUCLEOLIN, RCL1, JTB, CPSF3, PRKCSH, TGM1, RPL22, CCDC71L, KDELR1, TUBA1C, SSRP1, MAGT1, MLEC, BOP1, POF1B, DHX8, KRT8, FLNB, SLC25A12, LRIF1, MRPS31, MRPL24, DES, GLCE, EEA1, NR2F6, RAP1B, NSMCE2, SURF1, DHCR7, MBOAT7, DDX21, NDUFB6, RBFOX2, ZNF555, MBD2, WDR36, MRPL45, EPB41L1, MYBBP1A, CYFIP1, TONSL, TOP2A, TSPYL1, RCN2, GPD2, PSMD3, CTNNA1, ACBD3, THSD4, MAGOHB, LEMD2, CCDC59, FLOT2, SSR4, RALY, CPSF4, LIN7C, TUBA4A, RIF1, ZNF512, SLC27A2, CISD1, UTP23, STIM1, DERL1, RBM4, H2BC12, COPA, MAP2, NUP133, PAWR, FOSL2, STK31, MAK16, DAP3, SYNGR3, KDM2A, DEK, VSNL1, SIPA1L1, OXA1L, HNRNPF, ATP5F1D, ALDOC, GNL2, BLM, SRRM1, TLN2, MRPL11, MRPL9, UHRF1, COX15, EFTUD2, INF2, HMGA2, RPS16, ITGA2, MTUS1, CBX5, RPS28, DROSHA, SLC4A7, TM9SF2, LSM3, NEFL, NUP153, SPTA1, ACTR2, APOBEC3C, BCL2L1, MRPS22, CACTIN, CENPL, RPS20, EIF4B, NOP10, CLDN11, ZNF280C, NCAN, PRP4K, COXFA4, MTCH1, CENPP, XRN2, RPN1, API5, MCM3, NUP42, KHSRP, GID8, PPIA, SPECC1, ENO2, RPS7, MRPL12, RPS4Y1, TRIM28, G3BP1, FGL2, MYO1C, P4HB, SPA17, TM9SF3, HOXC13, FAR1, COX7A2, PWP1, CANX, IPO7, TES, HMGN2, HNRNPU, EXOSC10, RBMX2, DOCK7, ERGIC1, FYTTD1, SLC30A1, RPL26, RAB14, ZDHHC18, RANBP2, NDUFS8, SNRPA, PKP1, PTGES, RPS14, PPP1R12A, EXOSC5, TCF4, CCAR1, TEX10, OCIAD1, ZNF791, MBP, TUBB4B, NUP62, TOP1, MPRIP, SYNCRIP, H2AC6, HNRNPA1, SON, STK10, KIDINS220, RPS3, UCHL3, MYH14, MRPS34, YWHAE, RNF113A, CAV1, SP100, MACF1, MIB1, CTTN, AGK, SQSTM1, CNBP, RAB5B, UCHL1, TMEM237, GOLGA3, DEGS1, STXBP1, CCDC12, MT-ND5, EIF3L, EEF1G, PRPF19, STRA6, SSB, SUMO2, SPTAN1, HDLBP, PPP1CA, LSM6, SLC39A7, HSPB1, VPS35, PIP4K2B, DDX31, YTHDC1, IQGAP1, AKR1B10, STMN2, SAFB2, SNCB, LARP4B, CARM1, SLC25A10, DNAJC11, EIF3B, POLR2C, PICALM, HSP90B1, ARHGDIA, MICU1, AHCTF1, CWC27, GPATCH8, AAAS, BASP1, RRAS, MSH6, RHOT2, CDCA2, RPL10A, DTNB, ADPGK, THAP10, LARP4, RHOA, VCAN, SPCS1, TASOR, BRWD1, GLUD1, ELAVL1, RPL35, MRPL20, CCNT1, MSN, PRNP, FAM120A, AKAP1, SNAP91, ITGA6, SLC25A22, H1-2, TMEM209, CLIP2, USP39, RPS13, PARN, RBM45, DHRS7B, UTP14A, MAVS, KPNA2, CBX8, EHD3, SURF6, GNA13, SYMPK, SLC25A1, KRT15, ZNF280D, MACROH2A2, SMARCE1, BMS1, ATXN2L, PRRT2, CHMP4B, MYH9, NSMCE4A, RBM15B, CCT8, SF3A3, MYO1E, PSEN1, H2BC5, HCFC1, DKC1, KRT1, MTARC2, AP2A1, LRRC8A, CDKN2AIP, MRPL4, RBMX, CBLL1, BAZ1B, MIS18BP1, GNB1, MRPL27, DCLK1, ACTR3, SUZ12, SDC1, PDCD6IP, SLC12A2, RBM19, CSTF2, RBMXL1, STOM, APOOL, MUC5AC, COIL, STAG2, TPI1, RPL11, IMP4, MUC19, COX6B1, LAS1L, CYC1, CNTROB, DNM2, CLU, STRAP, ANXA6, SCARB1, PRSS1, YWHAZ, TENT4B, HNRNPAB, AFAP1, IMP3, CLIC1, PTCD1, QKI, ABT1, DAD1, ATP6V0A1, NUCB1, CHCHD3, NSA2, MYH4, RAB10, EMC1, RPN2, TARDBP, EIF3F, CAT, SUMO4, RBM3, ATP6V1A, TBL2, MDH1, LARP1, UTP15, FRG1, USP5, KPNA1, SERPINB3, PCNA, ARHGAP11A, WDR33, NDUFA3, RPP38, PFKP, NDUFAF3, RUVBL2, TRA2B, CYB5R3, RNMT, RAE1, HPCAL4, SNRPD1, NUP98, POLR2B, GNMT, SLC25A5, ARF5, EIF4A1, DDX10, NEFM, RPP30, GPATCH4, C1orf35, EPHA4, POLR1A, TMEM223, NDUFA5, ZNF333, OCIAD2, TBPL2, MRPL34, RAB1A, ACADVL, FBLL1, ALDH3A2, C1orf174, NDUFB1, LAMP1, RAB5A, DDX52, PPIL1, OPA1, RPS18, PSMC6, DNAJB6, ARF3, SH3GL2, ATP5MJ, NOL12, FSCN1, RBMS2, UBAC2, GBP7, POLR1C, NNT, APMAP, ATAD3B, PRPF8, CDC40, UQCRC1, GSTT1, TIMM22, DGKH, NOL10, SNRNP40, SRCAP, TMEM205, NUP50, HSPA6, CSE1L, RPL13A, RNPS1, FMNL2, EGFR, RALB, CCDC86, MGST3, NAT10, RPL36, EIF6, STRN, TNR, GPRC5C, HNRNPA0, CAPZA1, TIMM17B, TASOR2, KRT75, TAF6, UBXN10, ALB, ANXA2, SLC1A2, ACTL6A, CALCRL, BCAP31, RPL30, PRPH, TMEM230, CWC22, MAFG, TSR1, RNH1, DOCK6, NOC3L, RAP1A, SRC, CA12, MRPL55, MRPL3, SPG7, ATAD2, H2BC17, TMEM11, TFIP11, UHRF2, ZNF585A, NIP7, COX6C, MRPS18A, MRPS25, INTS1, FLOT1, ZMYND8, RBM12B, SLTM, ZNF14, ZMYM2, POLR2A, STOX1, RAB3A, RPRD1A, ATP5F1B, TRIM24, CLPTM1, NOP2, UQCRC2, CDH2, DHX36, OGDH, B3GALT6, COX7A2L, RRAS2, CYBRD1, BAIAP2L1, TMUB1, ABCG2, TOMM22, H2AZ2, TRPM4, PTCD3, DDX6, TBC1D8B, MCU, MLF2, C16orf78, KRT80, PELP1, DDX18, FECH, ZC3H4, ZNF207, ZMAT2, NUMA1, SAP18, GLYR1, COL28A1, PDS5A, CCNL1, NDUFV2, PNO1, TSPY8, NDUFS3, ANO6, SSBP1, FOXRED1, POP1, SLC28A1, DDRGK1, RAC1, PIGM, RPS5, RAB21, SERPINH1, HS2ST1, CEBPZ, HMG20A, HDAC2, CHAF1B, TSPO, STX1B, LSAMP, XRCC1, HSD17B4, MKI67, CRYAB, NDUFS7, EIF2AK2, TIMMDC1, MAGOH, DDX56, ABI1, PABPC3, GRAMD1C, HMGN4, NKRF, NSMCE1, FOXR2, EMC2, NCLN, ITPR3, PON3, CFL1, PLOD1, ACTN2, PHB2, DNAJA1, PGAM2, MPZL1, MECP2, POR, MYO5A, TUBB, NOVA2, DSC2, DDX39B, TOMM40, FUS, RPL14, EXOSC2, CISD2, YIPF5, IDH3A, NDUFB4, SCD, LARP7, HNRNPH2, HNRNPD, PRCC, KIF5B, RPF2, NUP88, ABCD3, RPGR, MTARC1, MTREX, GALNT7, MT1X, SNRPG, MRPS7, MYL6, SNRPC, ITPRID2, CAPN2, WTAP, PIAS2, FSIP2, SUB1, HEATR1, FTSJ3, REXO4, MRPS33, EEF1D, RRP12, ATP1A1, RPS8, COL4A5, KTN1, LACTB, RPRD1B, TP53BP1, CKAP4, FAM3A, PKP3, NUP155, TNS3, RPL9, KANSL1, AGPAT5, PCID2, ANKRD36C, GNA11, CD59, PAF1, SYT1, PRKRA, MRPL53, FGB, RBBP8, NUDT21, RPL27, MPHOSPH8, ZC3HC1, TRMT6, NUP107, WDR43, NDUFB7, STT3A, MCM5, ARPC1B, EIF3I, TAX1BP1, SUPV3L1, THOC1, DDAH1, POLR2I, PGRMC1, LGALS8, RPSA, KRT4, CDCA7, TIMM50, MYO19, PSMA6, SRP14, ARPC2, SMC6, CDK11A, FH, EIF3CL, ECH1, SLC25A11, SLIRP, CADM2, MRPL32, NOP58, BYSL, TPR, MT3, RING1, RDH14, EPS8, TOR1AIP1, LPGAT1, MDFI, VKORC1, RAN, ATP5ME, PTPN11, NUP37, ZBTB38, FLVCR1, RPL19, NR0B1, SMCHD1, ARHGAP20, AKR1C2, ZC3H13, GNL3L, FKBP8, MRPS2, PRPF4, SCO1, NOC2L, MAPT, H2BC18, FAF2, ATAD1, SLC67A1, CTNNB1, SART3, MT-ND4, SPEN, BSG, PCBP2, LBR, MICOS13, PPP2R1A, LDHA, NDUFS2, NUP214, CLK1, H1-0, TMEM33, EPRS1, PTDSS1, ITGAV, BCLAF1, NDUFB3, MFF, GALNT14, VAPA, DDX54, TMEM41B, MYLK, KAT7, TSPY2, STX4, SYP, SMC5, RALYL, GFAP, SBSN, LIMA1, NDUFB10, RPL17, SLC16A3, H2BC26, THOP1, PDIA4, CLN6, PRKDC, ZNF346, CHD3, NXF1, TIAL1, PRSS3, SYNE2, MRTO4, HADHA, MLPH, H2AZ1, EXD2, CTCF, SUCLA2, ATP5MK, GPR180, METTL25B, MPG, LUZP1, SUPT4H1, HKDC1, NOL7, NLE1, COA3, ZNF185, DDX41, RSL1D1, ZFPL1, BCAM, MSH2, PPP2CA, TCOF1, MTFP1, CTNND1, BAZ2A, GAD1, GNL3, MRPL13, IMPDH2, PPIB, HNRNPK, UNC45A, TSPAN7, RBM17, PSIP1, CHERP, HIP1, FCF1, ACAD9, NDUFB8, ATP6V0D1, UBTF, RBM25, RBM34, SLC25A24, SNRPD2, MAOB, CERS2, MRPL39, DDX23, GRAMD1A, PTRH2, PTMA, ZFX, GOT2, ZNF292, SMC1A, NAPB, NDUFA12, PIGR, RPL8, SLC16A1, SNRPB, MRPL28, PPP1R9A, SART1, TRABD, AKAP17A, MAX, HSPE1, PABPN1, PGAM5, NT5E, PARP1, SFPQ, ALDH1A1, NDUFA13, LCLAT1, IDH2, CTDSPL2, PRPF6, B4GALT1, UQCR10, MARCKSL1, ENO1, RPL23, NDUFAF4, MRPS30, SAP30BP, ELOVL1, MRPL46, ABCB8, PHF2, SPTBN1, RAB9B, MRPL19, UFL1, LSM14A, DLST, DDX39A, SARNP, BTAF1, DNAJC5, CAPG, SOAT1, SCAMP1, MYO1D, SUV39H1, RRP1, ERP29, HNRNPH3, KRT85, PHRF1, RAB9A, ATP5MF, CD151, ISG20L2, LRCH1, MRPL48, MYEF2, HNRNPC, HARS1, TUBB4A, CCT5, GSN, PDHB, XPC, DNAH2, STARD9, CRMP1, RPL37A, SFXN1, RALA, SLC25A32, H2AC12, RPL29, CKMT2, COX7C, SMARCA5, SEMA3C, NOL8, MACROH2A1, ABCC3, UTP20, UBE2M, PEBP1, SNIP1, SF3B4, DDX27, DDX3X, RPS23, MCOLN2, EHMT1, ALDH3B1, RPLP2, TRAM1, MARCHF5, SET, PRDX3, NUP210, ERH, CD58, MRPL44, HNRNPR, DYNLL2, HNRNPL, DDX1, NDUFA11, KIFC3, SNAP25, TM9SF1, ATP5IF1, VAT1, THOC2, MRPS23, NDUFA7, RPS19BP1, MCF2, JUP, MTA1, RPL18, MBNL1, SHKBP1, SNTB2, ZNF638, RAB8B, MRGPRX4, LDHB, ARF1, GSR, ATP6V1H, ITGB5, SNRNP200, DYNLL1, CCT2, TM9SF4, TKT, TRIM27, PPP1R10, KRT79, UTP25, PRDX1, NCKAP1, TMED10, RRP9, GPC1, H2AC7, CLTB, KATNAL2, NSRP1, FAU, SARS2, ATP1B1, RPS25, MICOS10, HNRNPUL1, CACNA2D1, PALM, PRSS23, GLE1, RAB2A, AP2A2, PPP1CB, RPS27L, KIF22, RECQL, NOLC1, MET, RPL31, CMAS, ACLY, EPHA2, ALDH18A1, ZNF469, RPL24, ARID3A, INCENP, CAPZA2, PSMD2, SIN3A, MYADM, NUP188, RBMS1, PRPF3, MDN1, ECM1, VDAC1, NUDC, SHQ1, PTBP1, CBR3, TRIM41, CENPV, INA, KRI1, SCAMP4, CGN, RNPC3, GABRA5, RPS15A, RNF6, TMEM165, H1-3, NRG1, MTA2, PAK1IP1, PSMC2, CHD2, GCLM, KLHDC7A, PRDX2, COA1, DDX24, CCT7, FADS2, EMC4, H2BC21, KRT14, DDOST, RPL32, RPS19, CDCA8, RFC2, SH3GL1, TUBB2A, TOX4, ARMC10, ABCB10, DDX46, SIRPA, SLX9, DHX9, LMAN1, LYN, SYF2, RANGAP1, ZNF800, FBL, RAP2C, TCERG1, YTHDF1, PINX1, RAB34, MT-ND3, ATP2C1, ADRM1, WDR46, VCL, SHC1, EHD4, TDRKH, SLC3A2, MAN2A1, BUB3, EHD1, NDUFS6, SLC25A16, RPS15, MAFK, UTF1, ACO2, CD47, EMG1, SSR3, MGAT2, ACTBL2, ACIN1, HDAC4, RARS1, IDH3B, LPCAT3, PARD3, NSUN2, DPM1, HMOX1, VANGL1, RAVER1, HSPA2, DHRS2, TJP1, TRMT1L, DNAJB12, TRRAP, SRSF6, CD55, ARPC3, YTHDF3, TMEM38B, RPRD2, RAB1B, MT2A, WBP11, TIMM21, RPL28, EIF5A2, DTNA, PHLDB2, DMAP1, HRNR, STT3B, CLK3, NUP160, ACAT1, USO1, PSMD14, G3BP2, PGRMC2, SNRPB2, MRPS16, MEAF6, SUN1, TRA2A, PARP9, APOBEC3B, UBR3, KIAA1671, UBL5, MATR3, MYO18A, TOMM20, HNRNPA2B1, MT1E, ATP5F1A, CWC15, NFKBIZ, SNCA, HK1, NGDN, SLC25A19, CCT3, RPL34, NCOA4, HLA-A, SCRIB, PACSIN1, SLC22A3, HSPA12A, RBFOX3, DHX30, METTL16, CPSF7, SREK1, PDF, FLNC, ZRSR2, H1-1, KRT19, RHOT1, ERCC3, PPIE, PHIP, FAM161A, MOG, NUFIP2, SPCS2, ACTA1, YIF1B, RPS21, RPS6, FIP1L1, PML, HMGA1, SRSF8, FRAS1, ZC3HAV1, F11R, SNRPD3, PUM2, ATP5PD, HMGB1, ATP5F1E, TUBGCP3, MUC5B, PDCD7, OCLN, OXCT1, AFG3L2, ST3GAL6, DAZAP1, EIF4H, ZCRB1, EXOSC3, SPINT2, SHROOM3, RPS10, CMSS1, HLTF, SRSF1, ZNF883, RP2, DSC1, CLK4, RPL21, MRPL16, DHX16, ITPR2, SFXN3, SCAF4, SEC13, FASTK, LGALS1, ATP1A3, UQCRQ, WRNIP1, RAB33B, POLR1B, GALNT2, MARCKS, MYCT1, POLDIP3, RAB11B, ZFR, PLCD3, STRBP, CBX1, CHLSN, ESYT2, ATP5PO, CIRBP, WDR12, H1-4, PLS3, TIMM17A, EHMT2, SF3B2, DDX47, PPP3CA, EPB41, C1QBP, DSP, ATG4C, EMC3, CPLX2, SYN1, ARPC4, SFXN4, STX8, MT1M, GNAI3, CORO1C, UQCRFS1, PPP2CB, MRPL10, CHIA, MIDEAS, SYNGR1, BRIX1, PABPC1, NOL11, MCM7, NKAP, CSTA, MTCH2, PHF14, ALYREF, TMED4, TOR1AIP2, CPSF2, SDAD1, DSTN, NIPBL, MYOF, PSMC5, HMGB3, RTN4RL2, RSF1, KRT81, CALR, SPR, GNAS, NOL6, BUD13, MYL12A, XPR1, ORMDL1, RPL18A, SLC25A3, PIAS1, HOXA13, RBM15, SAR1A, DIMT1, STEEP1, BUD31, GAP43, SERPINA4, HAX1, ZNF527, POLR2G, C1GALT1, RACGAP1, MDH2, ACTB, CCDC141, KRAS, SLC38A2, SYNM, SNRNP70, SNRPA1, HSPA9, RPS27A, TMX2, CSTF2T, TBP, PSMC1, PDLIM7, TAGLN2, BCAS2, IK, TP53I11, POLDIP2, ENO3, UQCRB, ATRX, FN1, CLDN2, STEAP2, CCDC9, DPYSL2, TUBB3, DDX50, NOM1, SIPA1L3, SRSF3, ATP13A1, SEPTIN7, NVL, VAPB, AKAP8, SLC30A6, DDX5, THAP9, ZNF326, TUBA1B, GPRC5A, SEC62, FHL2, VAMP3, RPS3A, ADAR, NOL9, SRSF2, JUND, SV2A, KRT17, DHX37, EXOSC6, HDAC1, ENPP4, RAD23B, WDR74, GTPBP4, URB1, RPL15, RBPMS, AHNAK2, SMNDC1, TMPO, PDLIM5, TMEM126A, WDR82, PLOD3, PLEKHD1, SLC1A5, EIF3E, DBN1, PPIL4, SMC2, TP53BP2, FILIP1L, PCDHB2, EBP, RPL37, EXOG, POP4, ATAD3A, EIF2A, DLG5, NDRG2, TMX1, NCOA2, EIF3C, ARMCX3, NRCAM, PALLD, RSL24D1, VDAC2, SPATS2L, RCC2, KRT18, SAMM50, RABL3, SVIL, FOXA1, PDLIM1, SUPT6H, SMARCA2, LRPPRC, IKBIP, WDR76, EMD, SRPRB, XRCC5, DNAJC10, DNTTIP2, EPB41L3, GLG1, GTF3C1, EIF4A3, DIDO1, SNW1, ITGB1, GOLGB1, RPS11, PLS1, METAP2, STAG1, CCDC171, COX5B, APOO, SENP1, POFUT3, SERBP1, EHD2, RRP15, CPSF1, PDIA3, ABCC1, MGST2, TMEM109, EIF5A, TM4SF1, MBD1, GOLGA2, PDIA6, POLR2E, GTF3C5, RBM39, THOC3, TSPEAR, CRNKL1, GAPDH, SMC3, H2BC3, PFN1, CLTC, SMARCC2, SPRYD7, FLNA, SMARCA1, SUPT5H, CHD1, NCOA5, BAG2, CKB, DLD, CELF1, PRPF40A, NOC4L, CAAP1, RPL13, XRCC6, EMC7, SDHA, DDX17, LEMD3, SYNJ2BP, PFN2, CS, SLC39A10, ARPC5, ATP6V1B2, SLC35B2, SLC7A1, BAD, NOP56, SLC6A6, MAP1B, PARL, UTRN, MRPS14, H2AX, H1-10, GORASP2, EEF1A1, RRS1, MVP, LASP1, RBBP4, LANCL1, CCDC47, PTPRJ, RGPD3, LRRFIP2, SCFD1, GABRB3, SEC11A, MT-CO2, KRR1, NDUFA6, XAB2, UTP18, RPL35A, EMC10, IGSF8, PLEKHA6, ZCCHC10, NDUFB9, RPH3A, DDX51, YWHAQ, FLG, PSPC1, ATP5MG, KRT6B, NSUN6, GRSF1, NACA, PHF5A, KLC2, H1-5, PPIG, GAR1, NUP85, SDE2, GNAQ, FLG2, RBM6, HM13, MRPL23, CCDC137, RHOB, C19orf47, CHCHD6, GATAD2B, ALG3, NRP1, KRT82, TGM2, DLAT, PLOD2, PPIF, POLR1G, PTBP3, MRPL15, SACK1H, SDHC, CDYL, PPP3CB, RPL36AL, PPFIA1, TIMM23, MRPL37, PVR, SARM1, MCM6, UPF1, EDC4, FXR1, SEC22B, ABCC2, RAB27B, RTF1, GNB2, C18orf21, SF3A1, TMED2, NCBP1, COL18A1, SYNE1, VDAC3, FBF1, DCD, LRRC59, AATF, DSG2, UACA, CAPRIN1, RFC1, RAB35, PGD, UTP6, ITGB4, EXOSC7, RPL6, SYPL1, GJA1, POLR2K, PFKL, GLS, MRPL38, ADNP2, RBM26, ELL, PLRG1, RAP2B, RTN4, PEX10, ERAL1, MRPL43, PRKAR2A, HSPA8, NDUFA10, RPL7A, CUL4A, ARPC1A, RBM5, BCAS4, FTH1, TIA1, RAI14, ATP2A2, NDUFS4, EZR, FABP5, C5orf24, WDR75, SEH1L, SRFBP1, MCM2, TMEM43, ZMYM3, NOP16, KIF14, TCP1, XPO1, KRT10, MYO1B, RPS24, BAX, MPHOSPH10, U2AF2, MRPL2, SAFB, FUT8, NQO1, SLC26A2, GTF2I, SRSF7, TMEM214, RBM28, NDUFS1, HSP90AB1, CDH13, LEO1, MGST1, CEBPB, MYH10, PREB, SNRPF, NUP205, MRPL21, NDUFB5, SND1, EWSR1, DDX42, RPS4X, SRSF5, DDX3Y, PKP4, HNRNPH1, SLC2A1, AGFG1, ZBTB11, MRPS5, POGZ, GGA1, DNM1, DDX28, CCT4, WDR18, METAP1, FXR2, TUSC3, GNAI2, LLPH, RAB8A, TRIP12, ASPH, UTP3, ILF3, CDC42, RBM22, ECPAS, LMO7, AKAP8L, LMAN2, FAM162A, CHAMP1, GNAI1, COX4I1, HSPD1, COX5A, NCAM1, PDCD11, ZC3H18, RAB18, NEDD8, SPATA18, SIRPB1, EXOSC4, WFS1, ZNF277, IMMT, CCDC127, SMARCA4, RPL5, EEF1B2, PRPF38A, CNP, RPL4, PLEC, CD9, AQR, HSD17B12, SLC25A20, S100A10, RUFY3, ARID1A, PPIL2, RPL36A, H2BC9, KRT5, CCDC88C, MT-CO3, UGDH, MUC4, PLEKHG3, THRAP3, MRPL47, RBM7, EPHB2, SYNPO, MRPL17, ATIC, PDS5B, SENP3, TFAM, GATAD2A, SPTBN2, ZCCHC9, EMC8, NRAP, KGD4, RRP7A, PPCS, MCM3AP, CPT1A, RPL23A, SCAF1, CPSF6, PLP1, EPHA7, TTC14, DSG1, SPCS3, ERMP1, RAB13, EFHD2, DDB2, MFAP1, SRSF9, ALDOB, KDM1A, N4BP3, SGPP1, CNTN1, SLC17A7, SEC61B, HNRNPM, URB2, RPLP0, EPHX1, IGF2BP2, SMU1, ZNF845, WDR1, NUP43, AGR2, GPR107, CUL4B, HSPA5, NIPSNAP1, CD109, RAB40AL, AHNAK, SF3B3, ALCAM, ZMPSTE24, ACSL3, EPB41L2, CREB1, SMC1B, AP2M1, ANXA1, RRP36, MRPS17, ACTN4, GNAO1, ITGA3, NUP54, COMTD1, RCC1, ILF2, CSTF1, GOLM1, TUBA1A, LIMCH1, STIM2, TBL3, HTRA2, SUGP1, PLK1, IGF2BP3, CEP250, GRWD1, ZDHHC5, STX10, MRPL14, SEPTIN5, YBX1, CENPB, RPF1, NDUFA9, RPL12, PPHLN1, SF1, H2BC15, RPL10, CSTF3, RBM27, THOC6, NME1
